Paper: PMC3724465
Source: Rummagene, which extracts columns of genes from supplementary tables. Genes are given as human symbols even where the study used another organism, and not in the table's order.

Column: v1.xml-Table_1-Humangenename
Genes (13): SLC9A3 SLC9A8 SLC9A9 SLC9A7 SLC9C2 SLC9B2 SLC9B1 SLC9A1 SLC9A5 SLC9A4 SLC9A2 SLC9C1 SLC9A6

Column: v1.xml-Table_1-Proteinname
Genes (9): SLC9A8 SLC9A4 SLC9A3 SLC9A2 SLC9A6 SLC9A7 SLC9A1 SLC9A9 SLC9A5
